Paper: PMC12391449 (part 1 of 4)
Gene lists read by software from the paper's tables and supplementary files (Rummagene). Names were converted to human gene symbols, whatever the organism studied; row order is not kept.

Column: 41467_2025_63498_MOESM5_ESM.xlsx-WT_IP_SMI_signif-gene_name
Genes (1151): A2M, AARS1, ABCC2, ABCC6, ABHD12, ABHD15, ABL1, ABL2, ACADVL, ACAP3, ACSL3, ACSL4, ACTB, ACTG1, ACTN4, ACTR1A, ACVR1, ACVR1B, ADAM10, ADCK5, ADCY9, ADGRA3, ADGRL1, ADGRL2, ADI1, ADISSP, ADM, ADPGK, AFDN, AFP, AGPAT2, AGRN, AGT, AHCTF1, AHDC1, AHSG, AJUBA, AKAP8L, AKAP9, AKIRIN2, AKT2, ALB, ALCAM, ALG3, AMBP, AMOTL2, AMPD2, ANAPC2, ANKMY1, ANKRD11, ANKRD13D, ANKRD52, ANKS1B, ANO10, ANO9, ANP32B, ANPEP, AOPEP, AP2A1, AP2A2, AP5B1, AP5Z1, APH1A, APOA1, APOA2, APOB, APOC1, APOE, APP, ARFGAP1, ARFGEF1, ARFRP1, ARHGAP35, ARHGAP5, ARHGDIA, ARHGEF7, ARID1A, ARID3A, ARSA, ARSB, ARVCF, ASAH1, ASGR1, ASGR2, ASPH, ASPNAT, ASXL1, ATAD3B, ATF4, ATG4B, ATL3, ATP11A, ATP11B, ATP13A1, ATP13A3, ATP1A1, ATP1B1, ATP2A2, ATP2B1, ATP2B2, ATP2C1, ATP5MC3, ATP5ME, ATP7B, ATXN1, ATXN2, ATXN2L, ATXN7L3B, AZIN1, B2M, B3GALT6, B4GALT5, B4GAT1, BAG6, BAHCC1, BAIAP2L1, BAMBI, BAZ1B, BAZ2A, BCAM, BCAP31, BCAR1, BCL2L1, BCL3, BCL9L, BCR, BICC1, BLTP2, BMF, BMP2, BMPR2, BRD1, BRD4, BSG, C11orf24, C1orf35, C3, CACFD1, CALM3, CALR, CALU, CAMK2N1, CAMSAP3, CANX, CAPN15, CAPZB, CARD10, CARHSP1, CBX3, CCDC97, CCN2, CCND1, CCNG2, CCNL2, CCS, CCT3, CD151, CD164, CD276, CD320, CD63, CDC37, CDC42BPB, CDC42EP1, CDK10, CDK17, CDK2AP2, CDK5RAP2, CEBPA, CEBPB, CELF1, CELSR1, CEMIP2, CENPB, CENPX, CEP72, CERS2, CFL1, CHAF1A, CHCHD10, CHDH, CHKA, CHLSN, CHPF2, CHST13, CHTF18, CIRBP, CIZ1, CKAP4, CKB, CLCN7, CLDN1, CLIC1, CLINT1, CLK2, CLPTM1, CLPTM1L, CLSTN1, CLSTN3, CLU, CMTM8, COCH, COL18A1, COL27A1, COLGALT1, COPE, COPS7B, CORO1B, CPD, CPNE1, CPSF1, CPSF4, CPSF7, CREB3L2, CREBBP, CRIM1, CRTC1, CSAD, CSF3R, CSK, CSNK1D, CSNK1G2, CST3, CTBP1, CTC1, CTDSP1, CTPS2, CTSA, CTSB, CTSC, CTSZ, CTTN, CUX1, CYBA, D2HGDH, DAG1, DAZAP1, DBN1, DCBLD2, DCUN1D4, DDAH2, DDB1, DDOST, DDX17, DDX31, DEF8, DENND4B, DGCR2, DHCR24, DHCR7, DHFR, DHRS3, DHRS7, DHX15, DIAPH1, DIDO1, DIPK1B, DLG5, DMWD, DNAAF5, DNAJB9, DNAJC1, DNM1, DNM2, DOT1L, DPAGT1, DPP3, DPP7, DRAM1, DUS3L, DUSP5, DUSP8, DUSP9, DVL1, DYNC1H1, DYNLL1, DYNLL2, E2F1, ECE1, ECHDC2, ECI1, EEF1A1, EEF1D, EEF2, EGFR, EHBP1, EHMT1, EIF1, EIF3A, EIF3B, EIF3G, EIF4EBP1, EIF4EBP2, EIF4G1, EIF4G2, EIF4G3, EIF5A, ELOVL1, EME2, ENO1, ENOSF1, ENTPD5, ENTR1, ENTREP3, EPHA2, EPHA5, EPHB4, EPN1, EPPK1, EPS8L2, ERCC2, ERO1A, ERP29, ERP44, ESYT1, ESYT2, EWSR1, EXOC3L4, EXT1, FADS1, FADS2, FAM107B, FAM171A1, FAM174C, FAM193B, FAM219B, FAM222B, FAM234A, FASN, FASTK, FBLIM1, FBLN1, FBRSL1, FBXL18, FBXL19, FBXO46, FBXW5, FDFT1, FDPS, FGA, FGFR3, FGFR4, FGFRL1, FIGNL2, FMNL2, FN1, FNDC3B, FOXK1, FOXRED2, FRAT2, FTH1, FTL, FUCA2, FURIN, FZD4, FZD5, FZR1, GAK, GALNT2, GAMT, GANAB, GAPDH, GARRE1, GAS2L1, GATA2, GBA2, GBF1, GC, GIGYF1, GLG1, GLMP, GNA12, GNAQ, GNAS, GNB1, GNL3L, GNS, GOLIM4, GPAT4, GPC3, GPRC5C, GRINA, GRK2, GRSF1, GSE1, GSK3B, GSPT1, GTF3C1, GTPBP2, GTPBP3, GUK1, GUSB, GYG1, H6PD, HAPSTR1, HCFC1, HDAC2, HDAC5, HDGF, HDLBP, HECTD1, HEG1, HELZ, HELZ2, HES4, HES6, HGD, HGS, HIC2, HINT1, HIPK2, HM13, HMGA2, HMGB2, HMGCS1, HMGN1, HNF4A, HNRNPA2B1, HNRNPC, HNRNPF, HNRNPH1, HNRNPH3, HNRNPU, HPN, HS2ST1, HS3ST3B1, HSF1, HSF4, HSP90AA1, HSP90AB1, HSP90B1, HSPA5, HSPB1, HSPG2, HTT, HUWE1, HYOU1, ICMT, ID1, IGF1R, IGF2, IGF2BP1, IGF2BP2, IGF2R, IKBKG, ILF3, IMMP2L, IMPDH1, INO80, INPPL1, INSR, INTS1, INTS11, INTS6, IQGAP3, IQSEC1, IRAK1, IRF2BP2, IRS1, IRS2, ITCH, ITGAV, ITGB5, ITM2B, ITM2C, IVNS1ABP, JAG1, JMJD8, JOSD1, JUN, JUND, KANSL1, KDELR1, KDM2A, KDM6B, KEAP1, KHSRP, KIAA0232, KIAA2013, KIF12, KIF13B, KIF1C, KIF5B, KLF13, KLHDC4, KMT2B, KMT2D, LAMA5, LAMB1, LAMP1, LAMTOR1, LAMTOR4, LAPTM4B, LARP1, LCOR, LDLR, LEMD2, LENG8, LEPROTL1, LETM1, LHFPL2, LMAN1, LMF2, LMNA, LMTK2, LONP1, LPGAT1, LPIN2, LRP1, LRP3, LRP5, LRPAP1, LRRC14, LSS, LTBP3, LTO1, LZTS3, MACF1, MACROD1, MAEA, MAFK, MAN1A1, MAN1B1, MAN2A1, MAN2A2, MAP2K2, MAP3K11, MAP4, MAP4K4, MAPK12, MAPK1IP1L, MARCHF3, MARCKS, MARCKSL1, MASP1, MAVS, MAZ, MBD3, MBD6, MBOAT7, MCM7, MDK, MED15, MED16, MED24, MED28, MEGF8, MEGF9, MET, METTL26, MEX3A, MEX3D, MFHAS1, MGAT1, MGAT4B, MGMT, MGRN1, MGST1, MICAL3, MICALL2, MIDEAS, MKNK2, MLEC, MLF2, MLLT1, MLXIPL, MMP15, MORC2, MPST, MRFAP1, MROH1, MRPS34, MSANTD2, MSL1, MT-ATP6, MT-CO1, MT-CO2, MT-CO3, MT-CYB, MT-ND3, MT-ND4, MT-ND5, MTA1, MTPN, MTSS2, MVD, MXD4, MYADM, MYBBP1A, MYDGF, MYH9, MYO1B, MYO1C, MYO9B, MYRF, MZF1, NACC1, NACC2, NADK, NADK2, NAPRT, NAT14, NBEAL2, NCAPH2, NCKAP1, NCLN, NCOA2, NCOR2, NDST1, NDUFV1, NECTIN2, NECTIN3, NEMP1, NES, NFATC2, NFE2L1, NFE2L2, NFE2L3, NHSL1, NICOL1, NID1, NINL, NOC2L, NOMO1, NONO, NOP53, NOTCH1, NPLOC4, NPM1, NPTN, NR2F6, NRIP1, NSD2, NT5DC2, NUCB1, NUCKS1, NUFIP2, NUMA1, NUP210, OBSL1, OLFM2, ONECUT1, ONECUT2, OPLAH, OSBP, OTUB1, OTUD5, OXER1, P4HB, PABIR2, PABPC1, PABPC4, PACS1, PACSIN2, PAFAH1B2, PAH, PALS2, PAQR9, PARD3, PAXBP1, PAXX, PBX2, PC, PCBP2, PCDHB5, PCED1A, PCNX3, PCSK6, PCSK9, PCYT2, PDE3B, PDE8A, PDGFA, PDIA3, PDIA4, PDIA5, PDLIM7, PDXK, PDZD8, PERP, PFKL, PFN1, PGAP6, PGP, PHC2, PHETA1, PHF19, PHLPP1, PHPT1, PICALM, PIEZO1, PIM3, PIP5K1C, PITPNM1, PKD1, PKM, PKN3, PLBD2, PLCG1, PLD1, PLD3, PLEC, PLEKHA1, PLEKHA6, PLEKHA7, PLEKHG2, PLEKHJ1, PLOD3, PLPP5, PLTP, PLXNA1, PLXNA3, PLXNB1, PLXNB2, PLXND1, PNKP, POFUT2, POGZ, POLE, POLG, POLR2E, POLR2H, POLR3H, POLRMT, POM121, POR, POU2AF3, PPIA, PPIB, PPP1R12C, PPP1R15B, PPP1R16A, PPP1R2, PPP1R35, PPP2CB, PPP4R3A, PPP5C, PPP6R1, PPP6R2, PRDM16, PRKAA1, PRKCSH, PRKD2, PRKDC, PRMT2IP, PROSER1, PROX1, PRRC2A, PRRC2B, PRTFDC1, PSAP, PSMA7, PTBP1, PTGES2, PTGES3, PTK2, PTMA, PTMS, PTOV1, PTPN23, PTPRF, PTPRK, PTTG1IP, PVR, PYCR1, QPCTL, QPRT, QSOX2, QTRT1, R3HDM4, RAB11B, RAB11FIP1, RAB14, RAB1B, RAB3D, RAB40C, RABL6, RAI1, RAN, RANGAP1, RAP1A, RAP2B, RAPGEF1, RASSF3, RBCK1, RBM3, RBP4, RBPMS, RCC2, RCE1, RDH10, REEP4, RER1, RERE, REXO1, RHBDD3, RHBDF1, RHOF, RHOT2, RIPK4, RNF126, RNF187, RNF26, RNF38, RNF44, ROBO1, ROCK1, RPE, RPL10, RPL12, RPL13, RPL22, RPL28, RPL30, RPL8, RPLP0, RPLP1, RPLP2, RPN1, RPS11, RPS16, RPS4X, RPS6KA3, RPS6KB2, RPS8, RPS9, RPTOR, RRBP1, RREB1, RTKN, RTN3, RTN4, RTN4RL1, RUSF1, RXRA, S100A10, SACK1G, SACK1H, SAMM50, SAPCD2, SARAF, SBF1, SBNO2, SCAF1, SCAF4, SCAF8, SCAMP3, SCAMP4, SCAP, SCARB1, SCARB2, SCD, SCRIB, SDC1, SDC3, SDC4, SDF4, SEC61A1, SEL1L3, SELENON, SELENOO, SEMA4C, SEMA6B, SEPHS2, SEPTIN9, SERF2, SERINC1, SERINC2, SERPINA1, SERPINA5, SERPINE2, SERPINF1, SERPINF2, SET, SETD2, SETD5, SF1, SF3A2, SGTA, SH3GL1, SH3PXD2A, SH3TC1, SHANK2, SHANK3, SHC1, SHC2, SHISA5, SHMT2, SHROOM1, SIGMAR1, SIN3B, SINHCAF, SIPA1L3, SIX5, SKI, SLC12A7, SLC15A4, SLC16A3, SLC17A9, SLC18B1, SLC1A5, SLC20A2, SLC22A23, SLC25A1, SLC25A42, SLC26A1, SLC26A6, SLC29A1, SLC29A2, SLC29A4, SLC2A4RG, SLC2A6, SLC35B2, SLC35E2B, SLC35H1, SLC38A1, SLC38A10, SLC38A2, SLC38A3, SLC39A10, SLC39A14, SLC3A2, SLC43A1, SLC46A1, SLC4A2, SLC75A1, SLC7A10, SLC7A5, SMAD5, SMAD6, SMAD7, SMARCC1, SMG5, SMO, SMTN, SNAPC4, SND1, SNRNP70, SNRPB, SORCS2, SOX12, SOX4, SOX9, SPACA6, SPATS2L, SPC24, SPG7, SPON2, SPPL2B, SPRED2, SPTAN1, SPTBN1, SPTBN2, SQLE, SQSTM1, SREBF1, SREBF2, SRPRA, SRRM2, SRRT, SRSF10, SRSF11, SRSF4, SRSF5, SRSF9, SSBP3, SSBP4, SSH3, SSR2, SSR4, SSU72, ST3GAL2, ST6GAL1, STARD7, STAU1, STC2, STK11, STK25, STK32C, STRN3, STRN4, STT3B, STX10, SUGP2, SUN1, SUPT20H, SURF4, SYNJ2, SYT7, SYVN1, TACC1, TACC3, TAF4, TAGLN2, TALDO1, TAPBP, TARS1, TBC1D16, TBC1D9, TBCD, TCF20, TCF25, TCF3, TCF7L2, TCIRG1, TEAD2, TENT4A, TF, TFE3, TGFB1, TGFBI, TGFBR2, TGOLN2, THBS1, THOP1, TIAL1, TICRR, TIMM44, TJAP1, TLE1, TLE5, TLN1, TLNRD1, TM9SF4, TMBIM1, TMBIM6, TMC6, TMED5, TMED9, TMEM109, TMEM115, TMEM123, TMEM127, TMEM132A, TMEM150B, TMEM161A, TMEM175, TMEM176B, TMEM184A, TMEM184B, TMEM259, TMEM63A, TMEM9, TMPO, TMUB1, TNFRSF10D, TNFRSF12A, TNFRSF1A, TNFRSF21, TNPO2, TNRC18, TOB2, TOLLIP, TOM1, TOP3B, TOR4A, TPCN2, TPM2, TPM4, TPT1, TRA2A, TRABD, TRAF4, TRAPPC14, TRAPPC6A, TRIM28, TRIM65, TRIM71, TRIM8, TRMT2A, TRNP1, TRPC4AP, TSC2, TSHZ2, TSKU, TST, TTF2, TTYH3, TUBB, TUBGCP2, TUBGCP6, TUG1, TXNRD2, TYK2, U2AF2, UBA3, UBALD1, UBE2D3, UBE2E1, UBE2S, UBN2, UBR4, UBR5, UBTD2, UCHL1, UCKL1, UGDH, ULK1, UNKL, UPF1, UQCC1, USP19, USP22, VASP, VAT1, VAV2, VCP, VEGFA, VIM, VTN, VWCE, WDR13, WDR26, WDR33, WDR4, WDR6, WNK1, WNK2, WSB1, XAB2, XBP1, XPO1, YIF1A, YIPF3, ZBTB46, ZBTB7A, ZBTB7B, ZC3H4, ZC3H7B, ZCCHC14, ZDHHC5, ZFP36L1, ZFP36L2, ZFTA, ZFX, ZHX2, ZIC1, ZKSCAN1, ZMIZ1, ZNF281, ZNF316, ZNF444, ZNF516, ZNF519, ZNF598, ZNF618, ZNF703, ZNF787, ZNF865, ZXDC, ZYX

Column: 41467_2025_63498_MOESM5_ESM.xlsx-WT_IP_SMI_signif-gene_id
Genes (1141): A2M, AARS1, ABCC2, ABCC6, ABHD12, ABHD15, ABL1, ABL2, ACADVL, ACAP3, ACSL3, ACSL4, ACTB, ACTG1, ACTN4, ACTR1A, ACVR1, ACVR1B, ADAM10, ADCK5, ADCY9, ADGRA3, ADGRL1, ADGRL2, ADI1, ADISSP, ADM, ADPGK, AFDN, AFP, AGPAT2, AGRN, AGT, AHCTF1, AHDC1, AHSG, AJUBA, AKAP8L, AKAP9, AKIRIN2, AKT2, ALB, ALCAM, ALG3, AMBP, AMOTL2, AMPD2, ANAPC2, ANKMY1, ANKRD11, ANKRD13D, ANKRD52, ANKS1B, ANO10, ANO9, ANP32B, ANPEP, AOPEP, AP2A1, AP2A2, AP5B1, AP5Z1, APH1A, APOA1, APOA2, APOB, APOC1, APOE, APP, ARFGAP1, ARFGEF1, ARFRP1, ARHGAP35, ARHGAP5, ARHGDIA, ARHGEF7, ARID1A, ARID3A, ARSA, ARSB, ARVCF, ASAH1, ASGR1, ASGR2, ASPH, ASPNAT, ASXL1, ATAD3B, ATF4, ATG4B, ATL3, ATP11A, ATP11B, ATP13A1, ATP13A3, ATP1A1, ATP1B1, ATP2A2, ATP2B1, ATP2B2, ATP2C1, ATP5MC3, ATP5ME, ATP7B, ATXN1, ATXN2, ATXN2L, ATXN7L3B, AZIN1, B2M, B3GALT6, B4GALT5, B4GAT1, BAG6, BAHCC1, BAIAP2L1, BAMBI, BAZ1B, BAZ2A, BCAM, BCAP31, BCAR1, BCL2L1, BCL3, BCL9L, BCR, BICC1, BLTP2, BMF, BMP2, BMPR2, BRD1, BRD4, BSG, C11orf24, C1orf35, C3, CACFD1, CALM3, CALR, CALU, CAMK2N1, CAMSAP3, CANX, CAPN15, CAPZB, CARD10, CARHSP1, CBX3, CCDC97, CCN2, CCND1, CCNG2, CCNL2, CCS, CCT3, CD151, CD164, CD276, CD320, CD63, CDC37, CDC42BPB, CDC42EP1, CDK10, CDK17, CDK2AP2, CDK5RAP2, CEBPA, CEBPB, CELF1, CELSR1, CEMIP2, CENPB, CENPX, CEP72, CERS2, CFL1, CHAF1A, CHCHD10, CHDH, CHKA, CHLSN, CHPF2, CHST13, CHTF18, CIRBP, CIZ1, CKAP4, CKB, CLCN7, CLDN1, CLIC1, CLINT1, CLK2, CLPTM1, CLPTM1L, CLSTN1, CLSTN3, CLU, CMTM8, COCH, COL18A1, COL27A1, COLGALT1, COPE, COPS7B, CORO1B, CPD, CPNE1, CPSF1, CPSF4, CPSF7, CREB3L2, CREBBP, CRIM1, CRTC1, CSAD, CSF3R, CSK, CSNK1D, CSNK1G2, CST3, CTBP1, CTC1, CTDSP1, CTPS2, CTSA, CTSB, CTSC, CTSZ, CTTN, CUX1, CYBA, D2HGDH, DAG1, DAZAP1, DBN1, DCBLD2, DCUN1D4, DDAH2, DDB1, DDOST, DDX17, DDX31, DEF8, DENND4B, DGCR2, DHCR24, DHCR7, DHFR, DHRS3, DHRS7, DHX15, DIAPH1, DIDO1, DIPK1B, DLG5, DMWD, DNAAF5, DNAJB9, DNAJC1, DNM1, DNM2, DOT1L, DPAGT1, DPP3, DPP7, DRAM1, DUS3L, DUSP5, DUSP8, DUSP9, DVL1, DYNC1H1, DYNLL1, DYNLL2, E2F1, ECE1, ECHDC2, ECI1, EEF1A1, EEF1D, EEF2, EGFR, EHBP1, EHMT1, EIF1, EIF3A, EIF3B, EIF3G, EIF4EBP1, EIF4EBP2, EIF4G1, EIF4G2, EIF4G3, EIF5A, ELOVL1, EME2, ENO1, ENOSF1, ENTPD5, ENTR1, ENTREP3, EPHA2, EPHA5, EPHB4, EPN1, EPPK1, EPS8L2, ERCC2, ERO1A, ERP29, ERP44, ESYT1, ESYT2, EWSR1, EXOC3L4, EXT1, FADS1, FADS2, FAM107B, FAM171A1, FAM193B, FAM219B, FAM222B, FAM234A, FASN, FASTK, FBLIM1, FBLN1, FBRSL1, FBXL18, FBXL19, FBXO46, FBXW5, FDFT1, FDPS, FGA, FGFR3, FGFR4, FGFRL1, FIGNL2, FMNL2, FN1, FNDC3B, FOXK1, FOXRED2, FRAT2, FTH1, FTL, FUCA2, FURIN, FZD4, FZD5, FZR1, GAK, GALNT2, GAMT, GANAB, GAPDH, GARRE1, GAS2L1, GATA2, GBA2, GBF1, GC, GIGYF1, GLG1, GLMP, GNA12, GNAQ, GNAS, GNB1, GNL3L, GNS, GOLIM4, GPAT4, GPC3, GPRC5C, GRINA, GRK2, GRSF1, GSE1, GSK3B, GSPT1, GTF3C1, GTPBP2, GTPBP3, GUK1, GUSB, GYG1, H6PD, HAPSTR1, HCFC1, HDAC2, HDAC5, HDGF, HDLBP, HECTD1, HEG1, HELZ, HELZ2, HES4, HES6, HGD, HGS, HIC2, HINT1, HIPK2, HM13, HMGA2, HMGB2, HMGCS1, HMGN1, HNF4A, HNRNPA2B1, HNRNPC, HNRNPF, HNRNPH1, HNRNPH3, HNRNPU, HPN, HS2ST1, HS3ST3B1, HSF1, HSF4, HSP90AA1, HSP90AB1, HSP90B1, HSPA5, HSPB1, HSPG2, HTT, HUWE1, HYOU1, ICMT, ID1, IGF1R, IGF2, IGF2BP1, IGF2BP2, IGF2R, IKBKG, ILF3, IMMP2L, IMPDH1, INO80, INPPL1, INSR, INTS1, INTS11, INTS6, IQGAP3, IQSEC1, IRAK1, IRF2BP2, IRS1, IRS2, ITCH, ITGAV, ITGB5, ITM2B, ITM2C, IVNS1ABP, JAG1, JMJD8, JOSD1, JUN, JUND, KANSL1, KDELR1, KDM2A, KDM6B, KEAP1, KHSRP, KIAA0232, KIAA2013, KIF12, KIF13B, KIF1C, KIF5B, KLF13, KLHDC4, KMT2B, KMT2D, LAMA5, LAMB1, LAMP1, LAMTOR1, LAMTOR4, LAPTM4B, LARP1, LCOR, LDLR, LEMD2, LENG8, LEPROTL1, LETM1, LHFPL2, LMAN1, LMF2, LMNA, LMTK2, LONP1, LPGAT1, LPIN2, LRP1, LRP3, LRP5, LRPAP1, LRRC14, LSS, LTBP3, LTO1, LZTS3, MACF1, MACROD1, MAEA, MAFK, MAN1A1, MAN1B1, MAN2A1, MAN2A2, MAP2K2, MAP3K11, MAP4, MAP4K4, MAPK12, MAPK1IP1L, MARCHF3, MARCKS, MARCKSL1, MASP1, MAVS, MAZ, MBD3, MBD6, MBOAT7, MCM7, MDK, MED15, MED16, MED24, MED28, MEGF8, MEGF9, MET, METTL26, MEX3A, MEX3D, MFHAS1, MGAT1, MGAT4B, MGMT, MGRN1, MGST1, MICAL3, MICALL2, MIDEAS, MKNK2, MLEC, MLF2, MLLT1, MLXIPL, MMP15, MORC2, MPST, MRFAP1, MROH1, MRPS34, MSANTD2, MSL1, MTA1, MTPN, MTSS2, MVD, MXD4, MYADM, MYBBP1A, MYDGF, MYH9, MYO1B, MYO1C, MYO9B, MYRF, MZF1, NACC1, NACC2, NADK, NADK2, NAPRT, NAT14, NBEAL2, NCAPH2, NCKAP1, NCLN, NCOA2, NCOR2, NDST1, NDUFV1, NECTIN2, NECTIN3, NEMP1, NES, NFATC2, NFE2L1, NFE2L2, NFE2L3, NHSL1, NICOL1, NID1, NINL, NOC2L, NOMO1, NONO, NOP53, NOTCH1, NPLOC4, NPM1, NPTN, NR2F6, NRIP1, NSD2, NT5DC2, NUCB1, NUCKS1, NUFIP2, NUMA1, NUP210, OBSL1, OLFM2, ONECUT1, ONECUT2, OPLAH, OSBP, OTUB1, OTUD5, OXER1, P4HB, PABIR2, PABPC1, PABPC4, PACS1, PACSIN2, PAFAH1B2, PAH, PALS2, PAQR9, PARD3, PAXBP1, PBX2, PC, PCBP2, PCDHB5, PCED1A, PCNX3, PCSK6, PCSK9, PCYT2, PDE3B, PDE8A, PDGFA, PDIA3, PDIA4, PDIA5, PDLIM7, PDXK, PDZD8, PERP, PFKL, PFN1, PGAP6, PGP, PHC2, PHETA1, PHF19, PHLPP1, PHPT1, PICALM, PIEZO1, PIM3, PIP5K1C, PITPNM1, PKD1, PKM, PKN3, PLBD2, PLCG1, PLD1, PLD3, PLEC, PLEKHA1, PLEKHA6, PLEKHA7, PLEKHG2, PLEKHJ1, PLOD3, PLPP5, PLTP, PLXNA1, PLXNA3, PLXNB1, PLXNB2, PLXND1, PNKP, POFUT2, POGZ, POLE, POLG, POLR2E, POLR2H, POLR3H, POLRMT, POM121, POR, POU2AF3, PPIA, PPIB, PPP1R12C, PPP1R15B, PPP1R16A, PPP1R2, PPP1R35, PPP2CB, PPP4R3A, PPP5C, PPP6R1, PPP6R2, PRDM16, PRKAA1, PRKCSH, PRKD2, PRKDC, PRMT2IP, PROSER1, PROX1, PRRC2A, PRRC2B, PRTFDC1, PSAP, PSMA7, PTBP1, PTGES2, PTGES3, PTK2, PTMA, PTMS, PTOV1, PTPN23, PTPRF, PTPRK, PTTG1IP, PVR, PYCR1, QPCTL, QPRT, QSOX2, QTRT1, R3HDM4, RAB11B, RAB11FIP1, RAB14, RAB1B, RAB3D, RAB40C, RABL6, RAI1, RAN, RANGAP1, RAP1A, RAP2B, RAPGEF1, RASSF3, RBCK1, RBM3, RBP4, RBPMS, RCC2, RCE1, RDH10, REEP4, RER1, RERE, REXO1, RHBDD3, RHBDF1, RHOF, RHOT2, RIPK4, RNF126, RNF187, RNF26, RNF38, RNF44, ROBO1, ROCK1, RPE, RPL10, RPL12, RPL13, RPL22, RPL28, RPL30, RPL8, RPLP0, RPLP1, RPLP2, RPN1, RPS11, RPS16, RPS4X, RPS6KA3, RPS6KB2, RPS8, RPS9, RPTOR, RRBP1, RREB1, RTKN, RTN3, RTN4, RTN4RL1, RUSF1, RXRA, S100A10, SACK1G, SACK1H, SAMM50, SAPCD2, SARAF, SBF1, SBNO2, SCAF1, SCAF4, SCAF8, SCAMP3, SCAMP4, SCAP, SCARB1, SCARB2, SCD, SCRIB, SDC1, SDC3, SDC4, SDF4, SEC61A1, SEL1L3, SELENON, SELENOO, SEMA4C, SEMA6B, SEPHS2, SEPTIN9, SERF2, SERINC1, SERINC2, SERPINA1, SERPINA5, SERPINE2, SERPINF1, SERPINF2, SET, SETD2, SETD5, SF1, SF3A2, SGTA, SH3GL1, SH3PXD2A, SH3TC1, SHANK2, SHANK3, SHC1, SHC2, SHISA5, SHMT2, SHROOM1, SIGMAR1, SIN3B, SINHCAF, SIPA1L3, SIX5, SKI, SLC12A7, SLC15A4, SLC16A3, SLC17A9, SLC18B1, SLC1A5, SLC20A2, SLC22A23, SLC25A1, SLC25A42, SLC26A1, SLC26A6, SLC29A1, SLC29A2, SLC29A4, SLC2A4RG, SLC2A6, SLC35B2, SLC35E2B, SLC35H1, SLC38A1, SLC38A10, SLC38A2, SLC38A3, SLC39A10, SLC39A14, SLC3A2, SLC43A1, SLC46A1, SLC4A2, SLC75A1, SLC7A10, SLC7A5, SMAD5, SMAD6, SMAD7, SMARCC1, SMG5, SMO, SMTN, SNAPC4, SND1, SNRNP70, SNRPB, SORCS2, SOX12, SOX4, SOX9, SPACA6, SPATS2L, SPC24, SPG7, SPON2, SPPL2B, SPRED2, SPTAN1, SPTBN1, SPTBN2, SQLE, SQSTM1, SREBF1, SREBF2, SRPRA, SRRM2, SRRT, SRSF10, SRSF11, SRSF4, SRSF5, SRSF9, SSBP3, SSBP4, SSH3, SSR2, SSR4, SSU72, ST3GAL2, ST6GAL1, STARD7, STAU1, STC2, STK11, STK25, STK32C, STRN3, STRN4, STT3B, STX10, SUGP2, SUN1, SUPT20H, SURF4, SYNJ2, SYT7, SYVN1, TACC1, TACC3, TAF4, TAGLN2, TALDO1, TAPBP, TARS1, TBC1D16, TBC1D9, TBCD, TCF20, TCF25, TCF3, TCF7L2, TCIRG1, TEAD2, TENT4A, TF, TFE3, TGFB1, TGFBI, TGFBR2, TGOLN2, THBS1, THOP1, TIAL1, TICRR, TIMM44, TJAP1, TLE1, TLE5, TLN1, TLNRD1, TM9SF4, TMBIM1, TMBIM6, TMC6, TMED5, TMED9, TMEM109, TMEM115, TMEM123, TMEM127, TMEM132A, TMEM150B, TMEM161A, TMEM175, TMEM176B, TMEM184A, TMEM184B, TMEM259, TMEM63A, TMEM9, TMPO, TMUB1, TNFRSF10D, TNFRSF12A, TNFRSF1A, TNFRSF21, TNPO2, TNRC18, TOB2, TOLLIP, TOM1, TOP3B, TOR4A, TPCN2, TPM2, TPM4, TPT1, TRA2A, TRABD, TRAF4, TRAPPC14, TRAPPC6A, TRIM28, TRIM65, TRIM71, TRIM8, TRMT2A, TRNP1, TRPC4AP, TSC2, TSHZ2, TSKU, TST, TTF2, TTYH3, TUBB, TUBGCP2, TUBGCP6, TUG1, TXNRD2, TYK2, U2AF2, UBA3, UBALD1, UBE2D3, UBE2E1, UBE2S, UBN2, UBR4, UBR5, UBTD2, UCHL1, UCKL1, UGDH, ULK1, UNKL, UPF1, UQCC1, USP19, USP22, VASP, VAT1, VAV2, VCP, VEGFA, VIM, VTN, VWCE, WDR13, WDR26, WDR33, WDR4, WDR6, WNK1, WNK2, WSB1, XAB2, XBP1, XPO1, YIF1A, YIPF3, ZBTB46, ZBTB7A, ZBTB7B, ZC3H4, ZC3H7B, ZCCHC14, ZDHHC5, ZFP36L1, ZFP36L2, ZFTA, ZFX, ZHX2, ZIC1, ZKSCAN1, ZMIZ1, ZNF281, ZNF316, ZNF444, ZNF516, ZNF519, ZNF598, ZNF618, ZNF703, ZNF787, ZNF865, ZXDC, ZYX

Column: 41467_2025_63498_MOESM5_ESM.xlsx-WT_IP_SMI_signif_LFC2-gene_name
Genes (1043): AARS1, ABCC2, ABCC6, ABHD12, ABHD15, ABL1, ABL2, ACADVL, ACAP3, ACSL3, ACSL4, ACTB, ACTN4, ACTR1A, ACVR1, ACVR1B, ADCK5, ADCY9, ADGRA3, ADGRL1, ADGRL2, ADI1, ADISSP, ADM, ADPGK, AFDN, AGPAT2, AGRN, AHCTF1, AHDC1, AJUBA, AKAP8L, AKAP9, AKIRIN2, AKT2, ALCAM, ALG3, AMOTL2, AMPD2, ANAPC2, ANKMY1, ANKRD11, ANKRD13D, ANKRD52, ANKS1B, ANO10, ANO9, ANP32B, ANPEP, AOPEP, AP2A1, AP2A2, AP5B1, AP5Z1, APH1A, APOC1, ARFGAP1, ARFGEF1, ARFRP1, ARHGAP35, ARHGAP5, ARHGDIA, ARHGEF7, ARID1A, ARID3A, ARSA, ARSB, ARVCF, ASAH1, ASGR1, ASPH, ASPNAT, ASXL1, ATAD3B, ATF4, ATG4B, ATP11A, ATP11B, ATP13A1, ATP13A3, ATP1A1, ATP1B1, ATP2A2, ATP2B1, ATP2B2, ATP2C1, ATP5MC3, ATP5ME, ATP7B, ATXN1, ATXN2, ATXN2L, ATXN7L3B, AZIN1, B3GALT6, B4GALT5, BAG6, BAHCC1, BAIAP2L1, BAMBI, BAZ1B, BAZ2A, BCAM, BCAP31, BCAR1, BCL2L1, BCL3, BCL9L, BCR, BICC1, BLTP2, BMF, BMP2, BMPR2, BRD1, BRD4, C11orf24, C1orf35, C3, CACFD1, CALU, CAMK2N1, CAMSAP3, CANX, CAPN15, CAPZB, CARD10, CARHSP1, CBX3, CCDC97, CCNG2, CCNL2, CCS, CCT3, CD164, CD276, CD320, CDC37, CDC42BPB, CDC42EP1, CDK10, CDK17, CDK2AP2, CDK5RAP2, CEBPA, CEBPB, CELF1, CELSR1, CEMIP2, CENPB, CENPX, CEP72, CERS2, CHAF1A, CHCHD10, CHDH, CHLSN, CHPF2, CHST13, CHTF18, CIRBP, CIZ1, CKB, CLCN7, CLDN1, CLIC1, CLINT1, CLK2, CLPTM1, CLSTN1, CLSTN3, CMTM8, COCH, COL18A1, COL27A1, COLGALT1, COPE, COPS7B, CORO1B, CPNE1, CPSF1, CPSF4, CPSF7, CREB3L2, CREBBP, CRIM1, CRTC1, CSAD, CSF3R, CSK, CSNK1D, CSNK1G2, CTBP1, CTC1, CTDSP1, CTPS2, CTSA, CTSB, CTTN, CUX1, CYBA, D2HGDH, DAG1, DAZAP1, DCBLD2, DCUN1D4, DDAH2, DDB1, DDOST, DDX17, DDX31, DEF8, DENND4B, DGCR2, DHCR24, DHCR7, DHFR, DHRS3, DHRS7, DHX15, DIAPH1, DIDO1, DIPK1B, DLG5, DMWD, DNAAF5, DNAJB9, DNAJC1, DNM1, DNM2, DPAGT1, DPP3, DPP7, DRAM1, DUS3L, DUSP5, DUSP8, DUSP9, DVL1, DYNC1H1, DYNLL1, DYNLL2, E2F1, ECE1, ECI1, EEF1D, EGFR, EHBP1, EHMT1, EIF1, EIF3A, EIF3B, EIF3G, EIF4EBP1, EIF4EBP2, EIF4G1, EIF4G2, EIF4G3, EIF5A, ELOVL1, EME2, ENOSF1, ENTPD5, ENTR1, ENTREP3, EPHA2, EPHA5, EPHB4, EPN1, EPPK1, EPS8L2, ERCC2, ERO1A, ERP29, ERP44, ESYT1, ESYT2, EWSR1, EXOC3L4, EXT1, FADS1, FADS2, FAM107B, FAM171A1, FAM174C, FAM193B, FAM219B, FAM222B, FAM234A, FASN, FASTK, FBLIM1, FBRSL1, FBXL18, FBXL19, FBXO46, FBXW5, FDFT1, FDPS, FGA, FGFR3, FGFR4, FGFRL1, FIGNL2, FMNL2, FNDC3B, FOXK1, FOXRED2, FRAT2, FTH1, FURIN, FZD4, FZD5, FZR1, GAK, GAMT, GAPDH, GARRE1, GAS2L1, GATA2, GBA2, GBF1, GIGYF1, GNA12, GNAQ, GNAS, GNB1, GNL3L, GOLIM4, GPAT4, GPC3, GPRC5C, GRINA, GRK2, GRSF1, GSE1, GSK3B, GSPT1, GTPBP2, GTPBP3, GUK1, GUSB, GYG1, H6PD, HAPSTR1, HCFC1, HDAC2, HDAC5, HDGF, HDLBP, HECTD1, HEG1, HELZ, HELZ2, HES4, HES6, HGD, HGS, HIC2, HINT1, HIPK2, HM13, HMGA2, HMGB2, HMGCS1, HMGN1, HNF4A, HNRNPA2B1, HNRNPC, HNRNPF, HNRNPH1, HNRNPH3, HPN, HS2ST1, HS3ST3B1, HSF1, HSF4, HSP90AA1, HSP90AB1, HSPA5, HSPB1, HSPG2, HUWE1, HYOU1, ICMT, ID1, IGF1R, IGF2, IGF2BP1, IGF2BP2, IGF2R, IKBKG, ILF3, IMMP2L, IMPDH1, INO80, INPPL1, INSR, INTS1, INTS11, INTS6, IQGAP3, IQSEC1, IRAK1, IRF2BP2, IRS1, IRS2, ITCH, ITGAV, ITGB5, ITM2C, IVNS1ABP, JAG1, JMJD8, JOSD1, JUN, JUND, KANSL1, KDELR1, KDM2A, KDM6B, KEAP1, KIAA0232, KIAA2013, KIF13B, KIF1C, KIF5B, KLF13, KLHDC4, KMT2B, KMT2D, LAMA5, LAMB1, LAMP1, LAMTOR1, LAMTOR4, LAPTM4B, LARP1, LCOR, LDLR, LEMD2, LENG8, LEPROTL1, LETM1, LHFPL2, LMAN1, LMF2, LMNA, LMTK2, LONP1, LPGAT1, LPIN2, LRP1, LRP3, LRP5, LRPAP1, LRRC14, LSS, LTBP3, LTO1, LZTS3, MACROD1, MAEA, MAFK, MAN1A1, MAN1B1, MAN2A1, MAN2A2, MAP2K2, MAP3K11, MAP4, MAP4K4, MAPK12, MAPK1IP1L, MARCHF3, MARCKS, MARCKSL1, MASP1, MAZ, MBD3, MBD6, MBOAT7, MCM7, MDK, MED15, MED16, MED24, MED28, MEGF8, MEGF9, MET, METTL26, MEX3A, MEX3D, MFHAS1, MGAT1, MGAT4B, MGMT, MGRN1, MGST1, MICAL3, MICALL2, MIDEAS, MKNK2, MLF2, MLLT1, MLXIPL, MMP15, MORC2, MPST, MRFAP1, MROH1, MRPS34, MSANTD2, MSL1, MT-CO1, MT-CO2, MT-CO3, MT-CYB, MT-ND4, MTA1, MTPN, MTSS2, MVD, MXD4, MYADM, MYBBP1A, MYDGF, MYO1B, MYO1C, MYO9B, MYRF, MZF1, NACC1, NACC2, NADK, NADK2, NAPRT, NAT14, NBEAL2, NCAPH2, NCKAP1, NCLN, NCOA2, NCOR2, NDST1, NDUFV1, NECTIN2, NECTIN3, NEMP1, NES, NFATC2, NFE2L1, NFE2L2, NFE2L3, NHSL1, NICOL1, NID1, NINL, NOC2L, NOMO1, NONO, NOP53, NOTCH1, NPLOC4, NPM1, NR2F6, NRIP1, NSD2, NT5DC2, NUCB1, NUCKS1, NUFIP2, NUMA1, OBSL1, OLFM2, ONECUT1, ONECUT2, OPLAH, OSBP, OTUB1, OTUD5, OXER1, PABIR2, PABPC1, PABPC4, PACS1, PACSIN2, PAFAH1B2, PAH, PALS2, PAQR9, PARD3, PAXBP1, PBX2, PC, PCBP2, PCDHB5, PCED1A, PCNX3, PCSK6, PCSK9, PCYT2, PDE3B, PDE8A, PDGFA, PDIA5, PDLIM7, PDXK, PDZD8, PERP, PFKL, PFN1, PGAP6, PGP, PHC2, PHETA1, PHF19, PHLPP1, PHPT1, PICALM, PIEZO1, PIM3, PIP5K1C, PITPNM1, PKD1, PKM, PKN3, PLCG1, PLD1, PLD3, PLEC, PLEKHA1, PLEKHA6, PLEKHA7, PLEKHG2, PLEKHJ1, PLOD3, PLPP5, PLTP, PLXNA1, PLXNA3, PLXNB1, PLXNB2, PLXND1, PNKP, POFUT2, POGZ, POLE, POLG, POLR2E, POLR2H, POLR3H, POLRMT, POM121, POR, POU2AF3, PPIA, PPP1R12C, PPP1R15B, PPP1R16A, PPP1R2, PPP1R35, PPP2CB, PPP4R3A, PPP5C, PPP6R1, PPP6R2, PRDM16, PRKAA1, PRKCSH, PRKD2, PRKDC, PRMT2IP, PROSER1, PROX1, PRRC2A, PRRC2B, PRTFDC1, PSAP, PSMA7, PTBP1, PTGES2, PTGES3, PTK2, PTMS, PTOV1, PTPRF, PTPRK, PTTG1IP, PVR, PYCR1, QPCTL, QPRT, QSOX2, QTRT1, R3HDM4, RAB11B, RAB11FIP1, RAB14, RAB3D, RAB40C, RABL6, RAI1, RAN, RANGAP1, RAP1A, RAP2B, RAPGEF1, RASSF3, RBCK1, RBM3, RBP4, RBPMS, RCC2, RDH10, REEP4, RERE, REXO1, RHBDD3, RHBDF1, RHOF, RHOT2, RIPK4, RNF126, RNF187, RNF26, RNF38, RNF44, ROBO1, ROCK1, RPE, RPL10, RPL12, RPL22, RPL28, RPL8, RPLP0, RPLP2, RPN1, RPS11, RPS16, RPS4X, RPS6KA3, RPS6KB2, RPS8, RPTOR, RRBP1, RREB1, RTKN, RTN4, RTN4RL1, RUSF1, RXRA, S100A10, SACK1G, SACK1H, SAMM50, SAPCD2, SARAF, SBF1, SBNO2, SCAF1, SCAF4, SCAF8, SCAMP3, SCAMP4, SCARB1, SCD, SCRIB, SDC1, SDC3, SDC4, SEC61A1, SEL1L3, SELENON, SELENOO, SEMA4C, SEMA6B, SEPHS2, SEPTIN9, SERF2, SERINC1, SERINC2, SERPINA5, SERPINE2, SERPINF1, SERPINF2, SET, SETD2, SETD5, SF1, SGTA, SH3GL1, SH3PXD2A, SH3TC1, SHANK2, SHANK3, SHC1, SHC2, SHISA5, SHMT2, SHROOM1, SIGMAR1, SIN3B, SINHCAF, SIPA1L3, SIX5, SKI, SLC12A7, SLC15A4, SLC16A3, SLC17A9, SLC18B1, SLC1A5, SLC20A2, SLC22A23, SLC25A1, SLC25A42, SLC26A1, SLC26A6, SLC29A1, SLC29A2, SLC2A4RG, SLC2A6, SLC35B2, SLC35E2B, SLC35H1, SLC38A1, SLC38A10, SLC38A2, SLC38A3, SLC39A10, SLC39A14, SLC43A1, SLC46A1, SLC4A2, SLC75A1, SLC7A10, SLC7A5, SMAD5, SMAD6, SMAD7, SMARCC1, SMG5, SMO, SMTN, SNAPC4, SND1, SNRNP70, SNRPB, SORCS2, SOX12, SOX4, SOX9, SPACA6, SPATS2L, SPC24, SPG7, SPON2, SPPL2B, SPRED2, SPTAN1, SPTBN1, SPTBN2, SQLE, SQSTM1, SREBF1, SREBF2, SRRM2, SRRT, SRSF10, SRSF11, SRSF4, SRSF5, SRSF9, SSBP3, SSBP4, SSH3, SSU72, ST3GAL2, STARD7, STAU1, STC2, STK11, STK25, STK32C, STRN3, STRN4, STX10, SUN1, SUPT20H, SURF4, SYNJ2, SYT7, SYVN1, TACC1, TACC3, TAF4, TAGLN2, TALDO1, TAPBP, TARS1, TBC1D16, TBC1D9, TBCD, TCF20, TCF25, TCF3, TCF7L2, TCIRG1, TEAD2, TENT4A, TFE3, TGFB1, TGFBR2, TGOLN2, THBS1, THOP1, TIAL1, TICRR, TIMM44, TJAP1, TLE1, TLE5, TLN1, TLNRD1, TM9SF4, TMBIM1, TMC6, TMED5, TMEM109, TMEM115, TMEM127, TMEM132A, TMEM150B, TMEM161A, TMEM175, TMEM176B, TMEM184A, TMEM184B, TMEM259, TMEM63A, TMEM9, TMPO, TMUB1, TNFRSF10D, TNFRSF12A, TNFRSF21, TNPO2, TNRC18, TOB2, TOLLIP, TOM1, TOP3B, TOR4A, TPCN2, TPM2, TPM4, TRA2A, TRABD, TRAF4, TRAPPC14, TRAPPC6A, TRIM65, TRIM71, TRIM8, TRMT2A, TRNP1, TRPC4AP, TSC2, TSHZ2, TSKU, TST, TTF2, TTYH3, TUBGCP2, TUBGCP6, TUG1, TXNRD2, TYK2, U2AF2, UBA3, UBALD1, UBE2D3, UBE2E1, UBE2S, UBN2, UBR4, UBR5, UBTD2, UCHL1, UCKL1, UGDH, ULK1, UNKL, UPF1, UQCC1, USP19, USP22, VASP, VAT1, VAV2, VCP, VEGFA, VWCE, WDR13, WDR26, WDR33, WDR4, WDR6, WNK1, WNK2, WSB1, XAB2, XPO1, YIF1A, YIPF3, ZBTB46, ZBTB7A, ZBTB7B, ZC3H4, ZC3H7B, ZCCHC14, ZFP36L2, ZFTA, ZFX, ZHX2, ZIC1, ZKSCAN1, ZMIZ1, ZNF281, ZNF316, ZNF444, ZNF516, ZNF519, ZNF598, ZNF618, ZNF703, ZNF787, ZNF865, ZXDC, ZYX
